Paper: PMC12336452
Source: Rummagene, which extracts columns of genes from supplementary tables. Genes are given as human symbols even where the study used another organism, and not in the table's order.

Column: CPR-58-e70020-s003.docx-0-Genes
Genes (12): BGLAP, GAPDH, HNRNPA2B1, LEF1, LRPPRC, METTL16, METTL3, RUNX2, SPP1, WTAP, YTHDC1, ZC3H13
